Gene lists read by software from the paper's tables and supplementary files (Rummagene). Names were converted to human gene symbols, whatever the organism studied; row order is not kept.

Genes (141): ABR AKAP13 ALS2 ARAP1 ARAP2 ARAP3 ARHGAP1 ARHGAP10 ARHGAP11A ARHGAP12 ARHGAP15 ARHGAP17 ARHGAP18 ARHGAP19 ARHGAP20 ARHGAP21 ARHGAP22 ARHGAP24 ARHGAP25 ARHGAP26 ARHGAP27 ARHGAP28 ARHGAP29 ARHGAP30 ARHGAP31 ARHGAP32 ARHGAP33 ARHGAP35 ARHGAP36 ARHGAP39 ARHGAP4 ARHGAP40 ARHGAP42 ARHGAP44 ARHGAP45 ARHGAP5 ARHGAP6 ARHGAP8 ARHGAP9 ARHGEF1 ARHGEF10 ARHGEF10L ARHGEF11 ARHGEF12 ARHGEF15 ARHGEF16 ARHGEF17 ARHGEF18 ARHGEF19 ARHGEF2 ARHGEF25 ARHGEF26 ARHGEF28 ARHGEF3 ARHGEF33 ARHGEF37 ARHGEF38 ARHGEF39 ARHGEF4 ARHGEF40 ARHGEF5 ARHGEF6 ARHGEF7 ARHGEF9 BCR CHN1 DEPDC1 DEPDC1B DLC1 DNMBP DOCK1 DOCK10 DOCK11 DOCK2 DOCK3 DOCK4 DOCK5 DOCK6 DOCK7 DOCK8 DOCK9 ECT2 ECT2L FAM13A FAM13B FARP1 FARP2 FGD1 FGD2 FGD3 FGD4 FGD5 FGD6 GMIP INPP5B ITSN1 ITSN2 KALRN MCF2 MCF2L MCF2L2 MYO9A MYO9B NET1 NGEF OBSCN OCRL OPHN1 PIK3R1 PIK3R2 PLEKHG1 PLEKHG2 PLEKHG3 PLEKHG4 PLEKHG4B PLEKHG5 PLEKHG6 PLEKHG7 PREX1 PREX2 RACGAP1 RALBP1 RASGRF1 RASGRF2 SH3BP1 SOS1 SOS2 SPATA13 SRGAP1 SRGAP3 STARD13 STARD8 SYDE1 SYDE2 TAGAP TIAM1 TIAM2 TRIO VAV1 VAV2 VAV3
Column: oncotarget-08-4484-s002.docx-0-Ensembl_Gene_ID
Caption: including other GEFs. The human genome encodes 143 known GEFs and GAPs for RHO (**Supplementary Table S2**)

Genes (136): ABR ALS2 ARAP1 ARAP2 ARAP3 ARHGAP1 ARHGAP10 ARHGAP11A ARHGAP11B ARHGAP12 ARHGAP15 ARHGAP18 ARHGAP19 ARHGAP20 ARHGAP21 ARHGAP22 ARHGAP23 ARHGAP24 ARHGAP25 ARHGAP26 ARHGAP27 ARHGAP28 ARHGAP29 ARHGAP30 ARHGAP31 ARHGAP32 ARHGAP33 ARHGAP35 ARHGAP36 ARHGAP39 ARHGAP4 ARHGAP40 ARHGAP42 ARHGAP44 ARHGAP45 ARHGAP5 ARHGAP6 ARHGAP8 ARHGAP9 ARHGEF1 ARHGEF10 ARHGEF10L ARHGEF11 ARHGEF12 ARHGEF15 ARHGEF16 ARHGEF17 ARHGEF18 ARHGEF19 ARHGEF2 ARHGEF3 ARHGEF33 ARHGEF37 ARHGEF38 ARHGEF39 ARHGEF4 ARHGEF40 ARHGEF5 ARHGEF6 ARHGEF7 ARHGEF9 BCR DEPDC1 DEPDC1B DNMBP DOCK1 DOCK10 DOCK11 DOCK2 DOCK3 DOCK4 DOCK5 DOCK6 DOCK7 DOCK8 DOCK9 ECT2 ECT2L FAM13A FAM13B FARP1 FARP2 FGD1 FGD2 FGD3 FGD4 FGD5 FGD6 GMIP INPP5B ITSN1 ITSN2 KALRN MCF2 MCF2L MYO9A MYO9B NGEF OBSCN OCRL OPHN1 PIK3R1 PIK3R2 PLEKHG1 PLEKHG2 PLEKHG3 PLEKHG4 PLEKHG4B PLEKHG5 PLEKHG6 PLEKHG7 PREX1 PREX2 RACGAP1 RALBP1 RASGRF1 RASGRF2 SH3BP1 SOS1 SOS2 SPATA13 SRGAP1 SRGAP2 SRGAP2B SRGAP3 STARD13 STARD8 SYDE1 SYDE2 TAGAP TIAM1 TIAM2 TRIO VAV1 VAV2 VAV3
Column: oncotarget-08-4484-s002.docx-0-Gene_Name
Caption: including other GEFs. The human genome encodes 143 known GEFs and GAPs for RHO (**Supplementary Table S2**)

Paper: PMC5354848
